Paper: PMC6056757
Source: Rummagene, which extracts columns of genes from supplementary tables. Genes are given as human symbols even where the study used another organism, and not in the table's order.

Column: main.nxml--Unnamed_0
Caption: Vesiclepedia (http://www.microvesicles.org) or Exocarta (http://www.exocarta.org), and 14 were specifically identified in colorectal cancer cells (**Table 2**)  Abundance of the Selected Exosomal Proteins Identified by Mass Spectrometry in a Training Set of 11 CC PatientsITIH4IGHMCD5LAPOA1APOBITIH2C4BPAIGHA1AMBPC1QCIGHG3C1QBIGKCECM1
Genes (10): CD5L C1QB APOA1 ITIH4 ITIH2 C1QC C4BPA AMBP ECM1 APOB
